Paper: PMC5120494
Source: Rummagene, which extracts columns of genes from supplementary tables. Genes are given as human symbols even where the study used another organism, and not in the table's order.

Column: 12859_2016_1347_MOESM2_ESM.xlsx-Zeilinger2013-Gene
Genes (87): ADARB1, ADCY9, AHRR, ALPP, ANPEP, ANXA4, ARID5B, ARMC7, ARRB1, ATP9A, AVPR1B, CACNA1D, CAPZB, CDKN1A, CNTNAP2, CPAMD8, CPOX, CRTC1, CSRNP1, EDC3, EEIG1, EFCC1, EPB41L3, ETS2, F2RL3, GALNT7, GFI1, GNA12, GNG12, GPR15, GPR68, GPX1, HAP1, HIC1, HIVEP3, HNRNPA1, HTT, INF2, INTS1, ITGA2B, ITGAL, ITPK1, JAML, LGALS7B, LINGO3, LRP5, MAG, MCF2L, MIDEAS, MOB3A, MTURN, MYO1G, NAV2, NCF4, NFE2, NFE2L2, NOS1AP, NRROS, PCDH9, PDZD2, PHOSPHO1, POLK, PPARGC1B, PRSS23, PTGDR2, PTK2, RAD52, RARA, RASA3, RPS5, SEMA7A, SERINC5, SGIP1, SKI, SLC43A3, SMIM3, SORBS1, STXBP4, TECPR2, TIAM2, TMEM51, TRIM69, VARS1, XKR6, ZC3H3, ZFYVE21, ZNF385D

Column: 12859_2016_1347_MOESM2_ESM.xlsx-Florath2014-Gene
Genes (94): ADAMTS17, AFAP1, ALX3, AMER2, AMER3, ANKRD34B, ANKRD34C, APOL1, ATG2A, ATP13A2, BCL6B, BLOC1S2, BMP8A, BOK, C1R, CACNA1G, CBX4, CCDC102B, CELF6, CHGA, COL11A2, CPM, DNAI2, DNAJB2, DNER, EDARADD, EIF1, ELOVL2, EPHX3, ERRFI1, FAM181B, FHL2, FOXE3, FOXG1, GAK, GLRA3, GPR62, GREM1, GRHL2, GRIN2C, HM13, HOXC4, HTR7, IFI35, IL4I1, KLF14, KLHL35, LAG3, LDB2, LIMD1, NEFM, NEUROD1, NRBP2, NRIP3, NWD1, OCA2, OTUD7A, PDZD2, PENK, PEX5L, PI4KB, PODXL2, PPM1E, PRMT8, PRRT4, RPA2, SCG3, SCGN, SCN4B, SFMBT1, SLC12A5, SLC25A22, SLC6A4, SOBP, SP8, SST, STXBP5L, SYNGR3, SYNM, SYT7, TEAD1, TMEM179, TNXB, TOX2, TRIM59, UNC79, VGF, VWA1, WLS, ZFYVE21, ZNF423, ZNF518B, ZNF599, ZYG11A

Column: 12859_2016_1347_MOESM2_ESM.xlsx-Teschendorff2010-Gene
Genes (525): ABHD14A, ABTB1, ACADM, ACOT11, ACOX2, ACP6, ACTL6B, ACVR1, ACY1, ADAMTSL5, ADGRG3, ADIRF, ADRB1, AFAP1, AGA, AHNAK, AJUBA, AK1, ALDH1A2, ALDH3B1, ALOX15B, ALOX5, ALX4, ANGPTL2, ANKMY2, ANLN, AP1G2, APOBEC3G, APOE, AQP1, ARF5, ARHGEF25, ARL3, ARRDC1, ASPA, ATG12, ATP2C1, ATP8A2, B3GALT6, B3GNT3, BAMBI, BDH2, BLOC1S2, BMP8A, BNC1, BPHL, BRCA2, BST2, BTBD2, C1QTNF3, C1QTNF6, C1orf21, C3orf18, CACNA1C, CADPS, CALCOCO1, CAMKK1, CAPRIN2, CARD9, CAVIN1, CBFA2T3, CBX2, CBX7, CCDC171, CCDC38, CCDC59, CCDC62, CCL2, CCL20, CCN2, CCN5, CCNDBP1, CD164L2, CD1D, CD226, CD247, CD27, CD37, CD3D, CD3G, CD44, CD83, CDH1, CDH12, CDK20, CDK9, CDKN2B, CELF6, CELSR1, CFAP100, CGB8, CHCHD1, CHD1L, CHFR, CHGA, CHML, CHRNA3, CHRNA5, CHST13, CIDEB, CIMAP1C, CKM, CLCN2, CLCN6, CLIP2, CLIP4, CLTB, CMKLR1, CMTM5, COBLL1, COL6A3, CORO6, CORO7, CPLX2, CPXCR1, CREB5, CSF3R, CSNK1D, CSNK1E, CST7, CTSG, CTSZ, CUL5, CX3CL1, CXCL5, CXCR5, CXCR6, CYB561D1, DCTN1, DDX19B, DES, DHRS4L2, DHX30, DHX37, DIP2C, DIRAS3, DLX5, DMBX1, DMTN, DMXL1, DNM3, DNTT, DOCK9, DPYSL3, DRD2, EDARADD, EDN2, EGFL7, ELANE, ELN, ELOF1, EMP2, ENTPD5, EPHA7, ERBB2, ERBB3, ERRFI1, ESRP2, EVA1C, EVC2, EVPL, F2RL2, FAM162A, FAM3C, FBLN2, FBN2, FBN3, FBXL13, FBXO39, FBXO6, FGF1, FHOD1, FIBP, FIGN, FLT1, FNDC5, FOXC1, FOXD4L1, FOXD4L4, FOXE3, FOXM1, FRG1, FSTL1, FUT3, FXN, FZD9, GABRG2, GALNT12, GALNT14, GAP43, GATA4, GATAD2B, GBP1, GCM2, GDA, GFOD1, GGT1, GGTLC1, GGTLC2, GHDC, GIT1, GLDC, GLRA1, GLRX, GLYCTK, GOLGA2, GP5, GPAT4, GPC2, GPI, GPR176, GPR25, GPR6, GPR68, GPR78, GPR84, GRB14, GREM1, GRIA2, GSS, GSTP1, GUCY1A2, GUSB, GYPC, HACE1, HCAR2, HCFC1R1, HCRT, HELZ2, HES6, HIPK3, HIVEP2, HIVEP3, HMGN3, HOXB3, HOXB5, HRH3, HS3ST2, HS6ST3, HSD3B7, HSP90AB1, HSPBP1, HTR2A, HTR7, IDH1, IFI35, IGSF9, IL10RA, IL17RC, IL1B, IMPA1, INPP5J, INTS15, IPO8, IRF2BP1, IRF8, IRX5, ITGA2B, ITGAX, ITGB7, JAG2, KAZALD1, KCNC2, KCNC3, KCNC4, KCNG3, KCNH8, KCNK12, KCNQ1, KCNQ4, KCNS1, KCNS3, KIF27, KIF5A, KLF14, KLF2, KLRG1, L3MBTL4, LAG3, LAMB1, LCTL, LHFPL2, LHX3, LIMD1, LOXL1, LRRN3, LSM7, LTBR, LY9, MAN1C1, MAPKAP1, MARCHF10, MED13L, MEGF10, MGMT, MICAL1, MLNR, MMAA, MPO, MPRIP, MRGPRF, MRPL55, MUS81, MYOD1, NABP2, NAGA, NAGS, NCF2, NCOR2, NDRG2, NDUFS5, NEFM, NHLRC1, NKG7, NMUR1, NOD2, NOTCH4, NPTX2, NPY5R, NR2F2, NRSN1, NT5C2, NTS, NUDT14, NUMBL, NXPH3, OGG1, OPRL1, OPRM1, P2RX6, P3H3, PARP3, PARVG, PBX4, PCDHB15, PCDHB2, PCGF5, PDCD1LG2, PDE4C, PDGFD, PDIA5, PDIK1L, PDZK1IP1, PEAK3, PECAM1, PENK, PEX10, PGLYRP2, PHKG1, PHOX2A, PIK3CD, PITPNA, PKN1, PLAT, PLEKHF1, PLOD2, PNPLA2, POGLUT1, POLD4, POMGNT1, PPARGC1B, PPP3CC, PPP6C, PRAC1, PRADC1, PRF1, PRICKLE2, PRKAR1A, PRKG2, PRTFDC1, PSMA7, PSMD6, PSME1, PTGDS, PTGER3, PTK6, PTMS, PXN, QNG1, RAB32, RAMP3, RASSF2, RASSF4, RASSF6, RCBTB2, RENBP, RGS7, RHBDD1, RHD, RHOD, RHOXF1, RHPN2, RNASE3, RNF138, RNF186, RNPEPL1, ROR2, RORC, RPL3L, RTN4R, RUNX3, RXFP4, S100A9, SAMD10, SCAP, SCARA3, SCGN, SCLY, SDS, SEMA3C, SEMA6A, SEMA6B, SEMA7A, SET, SEZ6L, SFRP1, SFXN4, SH2D3A, SH2D4A, SH3GL2, SHISA5, SIM1, SIT1, SLAMF1, SLC10A4, SLC15A1, SLC15A3, SLC19A1, SLC19A3, SLC1A1, SLC22A17, SLC25A1, SLC27A3, SLC35A3, SLC43A3, SLC6A12, SNN, SNRPN, SNX4, SOAT1, SOAT2, SOD3, SORBS3, SOX1, SOX14, SOX2, SOX21, SOX8, SPAG7, SPATA13, SPMIP5, SPOCK2, SSRP1, SST, SSTR2, STAG2, STAP1, STAT5A, STEAP4, STK24, SULT1C2, SUN1, SUOX, SYK, SYNC, SYT1, TAFA4, TBATA, TBC1D10A, TBX3, TBX5, TCEA2, TCF15, TCF25, TCN2, TDRD5, TENT5B, TFDP1, TFR2, THRB, TIMP3, TINCR, TK1, TMEM121B, TMEM44, TMOD2, TNF, TNK2, TOM1L1, TOP1MT, TP73, TPTE, TRAPPC2, TREM1, TREM2, TRIM3, TRIM58, TSPAN16, TTC4, TTPAL, TXK, TYROBP, UNC13B, UNC13D, VCF1, VGF, VOPP1, VPS18, VWF, XCL1, XYLB, YTHDF1, ZDHHC5, ZFR, ZFTRAF1, ZFYVE9, ZIC3, ZNF394, ZNF501, ZNF512, ZNF540, ZNF577, ZNF606, ZNF696, ZPBP2
